Source: Rummagene, which extracts columns of genes from supplementary tables. Genes are given as human symbols even where the study used another organism, and not in the table's order.

Genes (155): P2RX1 OR52K1 CSF2RB PIK3AP1 MYO1G TMEM156 FZD2 CD300A NABP1 LILRB3 NCF1 APOBR ANKRD44 HPGDS NLRP6 H2BC12 HLA-DPB1 IL10RA EVI2B UNC93B1 ARHGAP15 WAS LPCAT2 RGS19 SLC2A5 H2AC19 AOAH H2BC9 BMF GPR65 CARD11 SASH3 ITGAL RPS6KA1 PSTPIP2 LAPTM5 TMEM154 CLECL1 TRAF3IP3 RNASET2 SNX20 C11orf21 MEP1A KLHL6 BIN2 CD4 CD84 LCP1 ARHGAP30 ARRDC5 VAV1 CEACAM21 PCP2 ALOX5AP SFMBT2 GAS6 PIK3R6 UCP2 RBM47 GPR132 TMC8 SLC38A4 CD69 APBB1IP NCF4 PTPRC TSPAN32 CD37 CASP8 CLEC2D FGD3 RHBDF2 CPED1 SOWAHD BATF PIK3R5 RNASE6 HOXC4 IL21R IKBKE LRRC74A DEF6 PARP15 LSP1 LILRB1 ITGB2 DENND1C PIK3CG SLC7A7 PIK3CD LAIR1 HCLS1 PLAC8 TAGAP H2BC14 SLC17A9 DENND2D ADGRG5 ITGAX GAB3 CLN3 IL17RA ARHGAP25 STXBP2 ABI3 ARHGAP4 HLA-DQA2 FGD2 TNFRSF13C SUSD3 H3C13 DOCK8 ERP27 SLA ADCY7 PYCARD ELF4 SYTL3 SELPLG DOCK2 DAPP1 HCST TGFBR1 LILRA6 H3C11 SIGLEC9 C16orf54 SIRPB2 CTSC LYN LCP2 TMIGD2 P2RY12 PARVG NCKAP1L PLVAP RASAL3 CMTM7 RUMY4 CCR5 CD226 PATL2 JAK3 TASL BTK PTPN6 CYTH4 TLR10 MAP4K1 CD53 MYO1F RIN3 ST6GAL1 RHOH TNFSF8
Column: 12967_2026_8360_MOESM1_ESM.docx-2-IKZF1_Regulon

Genes (154): PLXDC2 OLR1 GIMAP2 PLEK S100Z SIRPD HPSE RGS10 GAPT HCK LOXL3 LPAR5 FGF20 LY86 ST14 NFATC2 SIGLEC10 CEBPE L3MBTL4 SLAMF8 NCMAP ITGAM TDRD15 ACP5 REEP4 RAB38 ANKRD22 SLC18A1 B3GNT5 H1-5 CLEC17A CD163 DOCK11 SP100 CD180 PRAM1 CD1D CCR1 DOK3 CX3CR1 ALOX5 MILR1 HOXB3 NOD2 LST1 CCDC88B CYFIP1 CSF1R SOCS6 CYTL1 PRRG4 RGS18 MPEG1 FPR1 TMEM71 VNN1 ASCL4 HLA-DQA1 SAMSN1 HLA-DQB1 RIPK3 IQGAP2 SIGLEC8 NIBAN1 FERMT3 H3C10 NLRP3 PTGS1 RCSD1 ENPP7 ALDH3B1 TLR5 CHST11 IL12RB1 SERPINA1 CD74 ARHGAP9 WDFY4 CIITA SUCNR1 CDKN2A FOLR2 RNASE3 DHRS9 MEFV TBXAS1 BLNK CMKLR1 MNDA LILRB4 OR52K2 LHFPL2 ARL11 FCGR3B RASGRP4 FCGR2B INPP5D AIF1 GPR34 TLR7 TNFAIP8 LTC4S VSIG4 STK26 ROR2 KCNMB1 LPAR6 IL10 FCGR2A TLR1 CDCP1 PLD4 GAL3ST4 KYNU FCGR1A H2BC13 MSLN TMIGD3 ALOX15B SPTLC3 HLA-DQB2 LILRB2 RGS1 FAM177B RUNX1 LILRA1 GPR84 FGD4 C3 TREML1 CCL4 SLC11A1 C1orf162 LILRB5 SOAT1 CEBPA SYK KCNK6 GNA15 CD86 EBI3 LILRA4 ADRB2 ARHGDIB MS4A4A ARHGAP24 NFAM1 IL18 ADGRE2 RTTN HLA-DRB5 THEMIS2 FGL1 PLCB2
Column: 12967_2026_8360_MOESM1_ESM.docx-2-IKZF1_Regulon_1

Genes (153): ACSM5 S100A8 ATP8B4 KCNJ5 CASP1 HLA-DRA CTLA4 UNC13D ACY3 TNFAIP3 DISC1 SIGLEC12 CHCT1 CYTIP UBA7 BCL2A1 TREML4 ZNF710 C1QA XIRP1 DPEP2 KCNE3 TGIF2 H2AC17 FRRS1 SAMD9 SLC37A2 TAL1 CPA6 NLRP4 SLCO2B1 LAT2 IRF5 CTSZ FAM149A B4GALT1 FCGR3A CLEC5A FAM78A STAB1 APOC1 WNT5A MX2 GCSAM H4C15 RNASE2 SP140 GFI1 C3AR1 MS4A6A IRF8 SRGAP2 TLR3 CCR7 TFEC CEACAM4 C1QC H4C2 DPEP3 TLR2 HLX PTAFR CD33 IGSF6 CASP5 HLA-DPA1 BRCA2 C1QB ERAP2 OSCAR TYROBP ADAM28 CD14 CD68 CD83 STAT5A H1-3 TRAT1 H1-7 SULT1C2 TNNI2 FLI1 NCF2 STX11 CLDN7 HLA-DMB FFAR2 LY96 H2AC6 SCIN GNGT2 FAM3B SP110 MS4A6E RUNX3 TREM2 HLA-DRB1 TCIRG1 ZMYND15 LYL1 SIGLEC7 KCNQ1 GPR160 MAPKAPK3 IL13RA1 TNFAIP2 S100A9 DDX60L TNFRSF1B HLA-DOA TMEM119 LRRC25 RAB42 CYBA PDGFB APOBEC3G CFD MFNG EPSTI1 FCGBP SLC15A3 IL1A MS4A14 MORC1 TFCP2L1 H2AC21 IKZF1 PADI1 CLEC9A XCL1 SH3TC1 FMNL1 BIRC7 TNS3 CSF3R CD300LF H4C13 GYPC NLRC5 MKI67 CLEC7A NINJ1 TLR8 GPSM3 ACP3 TRIM38 MSR1 TMEM51 LILRA2 DOK1 HOXA1 CALCR CYSLTR1
Column: 12967_2026_8360_MOESM1_ESM.docx-2-IKZF1_Regulon_2

Genes (149): TBC1D14 NLRC4 NPL AKNA CXCR4 ATP2A3 GCNT2 ENTPD1 CRACR2A CCL3 CCL5 CD300C CD28 RASSF3 RPS4X ZC3HAV1 RNF166 TNFSF14 PLA2G7 GPR183 THBD PLAU CORO1A PARP14 PTGER4 HAMP HOXB7 H3C7 MGAT1 CARD8 SLFN12 ETV5 RGS16 KLHL33 VASH1 CARD16 TGFBR2 SLC5A9 HMOX1 SLC6A18 STAP1 BTG2 CXCR2 PLBD1 H4C9 GATA3 S100A4 RPL35 POU2F2 CD274 CYP19A1 H2AC18 EOMES FAU RPS15 PLA2G4A CD19 SIRPG RPL19 RPL29 MGAT4A MYBPC3 SIGLEC11 CD5L CACNA2D4 KLHDC7B CARD6 LYZ HAVCR2 PLEK2 GZMM RAB20 ILDR1 HACD4 UGT2B17 TNFRSF10D GPNMB FASLG PADI2 GZMB SPDYE4 MIS18BP1 ST8SIA4 MMP2 KIR2DL4 PRKCD CD300LB TREML2 CD302 SPP1 SLC16A3 LRRK1 ZFP36L2 RAB31 H4C6 ARPC1B LMNTD2 NCK2 MMP7 RPL18A PTPRJ SELL RPL27A CLEC10A LIPN ACSL1 ADGRE5 BTN3A1 VNN2 DYRK4 IRAK3 H4C1 CASP10 BHLHE41 H3C1 HLA-DOB HOXB2 CHIT1 RPS14 PTGDR PTPN7 RAC2 SPI1 CCRL2 PALD1 ARHGAP8 HHEX MAML3 MLKL IL1B OXER1 SERPINE1 OLFML3 ZC3H12D SIPA1 PRL LBX2 HOXA3 KCNK13 CABP4 RNF125 RPS5 FCAMR FAM20A SP140L PRR15L MERTK TMEM52B SIGLEC1
Column: 12967_2026_8360_MOESM1_ESM.docx-2-IKZF1_Regulon_3

Genes (155): PRKCQ MIXL1 DPEP1 CD3E ARHGAP22 ADAM8 RINL CARD9 SSR4 SLC1A5 AURKB TOR4A MSN GPRIN3 HSPA6 NUP210 TNIP3 EML4 MRC1 SPINT1 PSMA1 SKAP2 CLEC2B ENPP1 STING1 LTB CIMAP1B GIMAP4 CKLF OAS2 TIMD4 ADPGK EMB SLC4A7 MMRN1 DACT1 ZBP1 CD209 RUNX2 RPL23 RUMY1 SERINC2 HELB GLDN HLA-DQB1 LIPK MANF SPN MPZL3 CST7 RPL23A IL2 CD3G IL7R GIMAP8 FGL2 CASP4 CXCR6 TMEM37 CD2 GP9 PRSS21 CD7 SLA2 ITGA5 APOBEC3F TMPRSS13 MCM5 PHACTR2 HLA-B HAVCR1 MAML2 KCNA3 ATM SH3BP1 PIEZO1 ARHGAP11B XAF1 HK2 TNFRSF10C RNASEH2B KBTBD12 ARRB2 GZMA UBA52 CCL4L2 FAM180B FLVCR2 NLRC3 A2M THEMIS RAB3IL1 SPMIP4 RCBTB2 SH3BGRL APOC4 C19orf38 LPXN C22orf42 CC2D2B TREM1 SSH2 SMCO4 SH3KBP1 BIRC3 FCMR E2F2 DOK2 RPL13 SLC16A10 MYEOV SLC25A45 TBC1D16 LGALS9 BNC2 EPB41L2 PDCD1LG2 BTN3A2 ANXA2R SRGN CHCHD7 KCNN4 CD48 HAL BMP2K PRDM1 IL27 UBE2Q1 GALM PPM1N STK10 CD3D TM6SF1 MGME1 TNFRSF10A MYO7A PAQR5 ERMAP CCDC69 GAS6 TNF TBC1D10C SORL1 ARHGAP11A IL4R RPS19 DNAJC5B SLC16A5 GMFG ZNF683 RPL41 SPNS3 KCTD12 FXYD5 EEF1B2
Column: 12967_2026_8360_MOESM1_ESM.docx-2-IKZF1_Regulon_4

Genes (151): ASB9 GPAT4 IFI44L CHMP4C FAM110A ATG16L2 TG TGFBI TMEM176B NCR3 ATF7IP MARCO ITPRIPL1 PSMA8 JAML CD40LG GM2A DTX3L HOXA2 FFAR4 NAGA RPL10A GRB2 P2RX4 CCDC187 VAMP8 FRMD4A DUSP1 TESMIN MEF2A TBX21 SYNDIG1 NKG7 SPOPL TSPAN14 C5AR2 NRIP1 SLC29A3 RCN3 MICB SLAMF6 MKNK1 SLC15A2 PAN3 IL6R VENTX CNPY3 PAG1 GPR31 SH2B3 OOEP DIAPH2 GRAPL STK4 PLAUR SSC4D SGPP1 TBC1D22A PDCD1 SLAMF1 STARD5 FCN1 TRIB1 IL1RN SRGAP2B IL4I1 BCL11B IRF4 HLA-F SLAMF7 RUMY2 GSC GRAP TRADD MAF CRYBB1 FMNL3 CLEC4E APOBEC3C PLB1 CYRIB IER3 FOXP2 ICAM4 WDR81 CIMIP4 WNT5B SYTL1 DUSP10 LAX1 SAMD9L PRKCH CCL20 HOXC11 CYP2S1 PSTPIP1 RREB1 PTER NLRP1 GPR15 ZNF618 KRTAP19-8 RABEP2 SECTM1 SAP25 LRRC18 TRIM6 NEMP2 RNF31 IL15RA BTG1 RASSF5 CCDC182 PAOX PACS1 TNFSF13 COLGALT1 PILRA ABCC4 ITGB5 RPS27A ICOS SMAP2 NCOA3 CD6 RFWD3 SRGAP2C RPL27 HSPBAP1 ANGPTL6 ABHD12 GZMH PLIN2 FOXD2 ARID5A FOXN3 SLC7A3 CCR2 PRF1 FUOM IPCEF1 CD1E ZNF217 SIGLEC5 PYCARD RAB32 UHRF1 H1-4 DLEU7 PRR5 AREG
Column: 12967_2026_8360_MOESM1_ESM.docx-2-IKZF1_Regulon_5

Genes (8): HSP90AA1 SLC26A3 DHFR DNAJB1 MT-CO1 BAG3 SLC27A6 HSPH1
Column: 12967_2026_8360_MOESM1_ESM.docx-3-Micro1_stress_associated_microglia

Genes (10): CSF1R GPR34 P2RY12 C1QB C1QC FCGR1A CD14 FCGR3A CX3CR1 ITGAM
Column: 12967_2026_8360_MOESM1_ESM.docx-3-Micro2_homeostatic_microglia

Genes (9): VEGFA NR4A3 TGFBI SH3BP5 FOSL2 SIPA1L1 ZNF331 NAMPT GNA13
Column: 12967_2026_8360_MOESM1_ESM.docx-3-Micro3_pro-inflammatory_microglia

Genes (10): C5AR1 MARCO MRC1 MALT1 CR1 VAV3 CD163 JAML ANTXR2 F13A1
Column: 12967_2026_8360_MOESM1_ESM.docx-3-Micro4_phagocytic_microglia

Genes (10): PTPRD GPM6B PCDH9 SPOCK1 NCAM1 TTLL7 FRMD5 IL1RAPL1 MAGI2 NCAM2
Column: 12967_2026_8360_MOESM1_ESM.docx-3-Micro5_reparative_microglia

Paper: PMC13508398
